Paper: PMC11234210
Gene lists read by software from the paper's tables and supplementary files (Rummagene). Names were converted to human gene symbols, whatever the organism studied; row order is not kept.

Column: ijbsv20p3656s1.pdf-5-Unnamed_0
Genes (15): TRIM50, RBM15, GAPDH, IGF2BP1, YTHDF2, IL6, IGF2BP3, YTHDC2, FTO, WTAP, IGF2BP2, METTL3, ALKBH5, METTL14, PGK1
